Paper: PMC6079081
Source: Rummagene, which extracts columns of genes from supplementary tables. Genes are given as human symbols even where the study used another organism, and not in the table's order.

Column: 41421_2018_39_MOESM1_ESM.xlsx-Germ_Cell_ICR-Table_S6_Methylation_states_of_imprinting_control_regions_in_gametes_early_embryos_placenta_and_skin
Caption: tissue (Roadmap dataset), 24 regions were confirmed as germ-line ICRs in humans (Supplementary Table **S6**)  Table S6
Genes (16): DIRAS3, DLGAP2, FAM50B, GET1, GNAS, GRB10, INPP5F, L3MBTL1, MCCC1, MCTS2, MEST, PEG3, PLAGL1, RB1, SNU13, TRAPPC9

Column: 41421_2018_39_MOESM1_ESM.xlsx-placental_ICR-Representative_gene
Caption: tissue (Roadmap dataset), 24 regions were confirmed as germ-line ICRs in humans (Supplementary Table **S6**)  Table S6
Genes (23): DIRAS3, DLGAP2, DNMT1, FAM50B, GET1, GNAS, GRB10, HTR5A, INPP5F, INSYN2A, L3MBTL1, LIN28B, MCCC1, MCTS2, MEST, N4BP2L1, NTM, PDE4D, PEG3, PLAGL1, SNU13, TRAPPC9, ZC3H12C

Column: 41421_2018_39_MOESM1_ESM.xlsx-conflict-Unnamed_0
Caption: tissue (Roadmap dataset), 24 regions were confirmed as germ-line ICRs in humans (Supplementary Table **S6**)  Table S6
Genes (11): AGBL3, AMPD3, ANKRD11, ANO1, DCAF10, ERLIN2, FANK1, GLIS3, TP73, WDR27, ZFAT
